Paper: PMC10915378 (part 2 of 2)
Gene lists read by software from the paper's tables and supplementary files (Rummagene). Names were converted to human gene symbols, whatever the organism studied; row order is not kept.

Column: GBB-23-e12879-s001.xlsx-human_thal-human_gene_y
Genes (282): ABCA1 ABCA2 ABR ACTN1 ADAM23 ADAMTS5 ADCY6 ADRA1D AGAP1 AGO1 AIF1L ALG3 AMIGO2 ANAPC1 ANKMY2 ANKRD17 AP2A2 APLP1 ARAP1 ARAP3 ARFGAP1 ARHGAP35 ARHGAP5 ARHGEF40 ARID1A ARL4D ARNT2 ARRB2 ASS1 ATXN7L3 AXIN1 BACH2 BAD BAIAP2 BBLN BCS1L BMPR1B BRD1 BRD3 C6orf89 CAMSAP2 CARM1 CBX6 CCDC88A CCDC92 CD302 CDC42EP1 CDH11 CDH3 CDR2L CEBPB CELSR2 CEP170B CHD7 CHST3 CKAP2L CLIP2 CLMN CLSTN1 CLSTN3 CLTB CMIP CNPPD1 COL6A1 CRLF1 CRYL1 CSNK1A1 CTBP2 CTNND1 CTU2 CX3CL1 DAPK3 DBN1 DCTN1 DCUN1D4 DDR1 DGKZ DNAAF5 DNAJB5 DNM1 DNMT3B DPYSL2 DVL1 EFEMP2 EFNB2 ELOVL6 EMID1 EMP1 ENAH ENPP2 EPC2 EPHA10 EPHB4 EPN1 ETV5 FADS2 FAM131A FAM13B FAM219A FAM53B FASTK FMNL1 FOXF1 FOXN3 FRS3 GAB1 GABARAPL1 GAL GAS7 GGCT GIPC1 GJA1 GJC1 GNA11 GPC1 GPHN GPRC5C GRIK3 GTF2A1 GTF2IRD1 HMMR HOXA1 HSPG2 HTT ICAM1 IDE IGFBP7 INTS11 INTS9 ITIH5 KAT6A KDM5B KDR LAMB2 LARP6 LASP1 LHX4 LIG4 LIN37 LMNB1 LPIN1 LRP1 LRP4 LRRC58 LTAP1 LTBP1 MAN1A2 MAP3K5 MAP3K9 MAP7 MAP7D1 MARK1 MED13L METTL6 MEX3A MLEC MTARC2 MTCL2 MUS81 MXD4 MXRA8 NAB2 NCOA1 NCOR1 NDN NRBP1 NTAQ1 OGFOD1 OTOG PACS2 PAFAH1B1 PAXIP1 PCMT1 PFKFB4 PHF19 PI4KA PKN2 PKP4 PLEC PLEKHH3 PLEKHJ1 PLXND1 PNPLA6 POC5 PPP2R5C PRIM1 PRKCSH PRMT2 PSMC4 PSMD11 PTK7 PTPN23 PTPRN2 PUM2 PYROXD2 RAB11FIP5 RAB30 RAB40B RARG RBFOX2 RBM5 RBP1 RDX RECQL RGL1 RHOQ RIPOR1 RNF130 RNF44 RRBP1 RTN2 RYBP SALL1 SCD SCRIB SDC4 SEMA4G SH2B1 SH2D3C SH3BGRL3 SH3BP4 SH3GLB2 SIK3 SKIC2 SLC15A4 SLC1A1 SLC25A23 SLC41A3 SLC7A14 SMTN SNN SPEG SRCAP SSBP2 SSBP3 STARD3 STK10 STX5 STXBP2 SYT2 TAB2 TACC2 TBC1D7 TCF7L1 TCF7L2 TESK1 TGFBR1 THSD4 TIAM1 TIMP2 TLE4 TLK2 TMEM8B TMT1A TPP2 TROAP TSLIG1 TTC3 TUBGCP4 TXNDC11 UCHL5 VAMP2 VPS13A VPS16 WAC WDFY3 WDR26 WDR6 WDTC1 WLS WNK2 XPO5 XPO7 YPEL5 ZBTB17 ZC3H3 ZCCHC14 ZDHHC12 ZFAND3 ZNF423 ZNF558 ZNF7

Column: GBB-23-e12879-s001.xlsx-mouse_thal-human_gene_x
Genes (273): ACAD10 ACTR1A ADCY3 AGO2 AHSA1 AIMP1 AK1 ALDH1L1 ALPL AP2A2 APEH APLP1 ARFGAP2 ARHGAP33 ARL6IP6 ARNT2 ARPP21 ASB10 ASB8 ATP6V0E2 AVPI1 BAP1 BCL11A BMPER C11orf68 CAMTA1 CAND1 CANX CARD10 CBFA2T2 CBX4 CC2D1A CC2D1B CDC25B CDK6 CFTR CHID1 CHRD CIB2 CINP CNPPD1 CRELD1 CRY1 CRY2 CSE1L CTBP2 CTF1 CUX2 DALRD3 DAXX DCHS1 DEK DENND4B DHCR24 DIABLO DIPK1A DIPK1B DLX1 DLX5 DMAC2 DMWD DNAJB5 DNAJC14 EBAG9 EED EHMT2 EIF3M EN2 ENG EPHA4 ERGIC1 ERP29 EXOSC1 EXOSC10 FAM110B FAM89B FBRS FBXL20 FBXO3 FBXW7 FKBP15 FLVCR2 FXYD1 GALNT13 GAMT GDPD5 GIGYF2 GNB5 GNPNAT1 GORASP1 GOT1 GPR153 GPR27 GPSM3 GRAMD1A GRIK5 GRSF1 GSX1 GYS1 HAPLN1 HAT1 HDAC3 HDLBP HIRIP3 HMGB2 HMOX1 HNF1B HNRNPA2B1 HNRNPD HOMER2 HOXA2 HRH3 HSPA8 HSPA9 IDH1 IGF2BP2 IGFBP4 IK IL27RA IMMT INVS IPO13 JAG2 JPH1 KANK2 KCMF1 KCNB1 KCNJ4 KHDRBS1 KIAA0753 KIF1B KLHDC3 KPNA1 KSR1 LIF LRP12 LRRC24 LRRC4 LRRC8A LYPD4 LYRM1 M6PR MAN1C1 MAP4 MAP4K3 MAPRE2 MAPRE3 METRN METTL25B MFAP3L MIX23 MLEC MRPL14 MYO5B MYOD1 NACC2 NCAPH2 NDFIP1 NDRG2 NIPSNAP2 NKX2-2 NOL9 NR2F6 NR3C2 NTPCR NTSR1 NUDCD2 NUDT16L1 ONECUT1 ORC4 ORMDL2 PAPOLG PAQR7 PCDH20 PCNX3 PCSK2 PEDS1 PENK PFKM PHF10 PLEKHH1 PLK5 PLOD1 PMPCA PODXL2 PPP1R14A PRICKLE2 PRKACA PRR12 PRR3 PSAT1 PSMD14 PTPN14 RAB11FIP1 RAB15 RABEP2 RALA RALGDS RAMP1 RARB RASL10A REL RFK RHBDL3 RND2 RNF112 RNF31 RPL3 RTKN S1PR5 SDC2 SDC3 SDHAF2 SEC24B SH3BP1 SH3BP5 SH3GL3 SH3GLB2 SHC3 SKIC2 SLC13A3 SLC13A5 SLC1A4 SLC1A6 SLC4A7 SLC6A11 SLC75A1 SMARCA4 SMARCD2 SMARCD3 SMG7 SMIM13 SMIM7 SNRPD3 SORBS3 SPHKAP SRSF3 SRSF9 SSB SSX2IP ST6GALNAC5 STRN4 STX1B SUSD2 SYNGR2 TAFA5 TBCCD1 TBX1 TCEA2 TCF25 TDP2 TENT4A TGFB1 TIMM9 TLK1 TMCC2 TMCC3 TMEM151B TMEM184B TMEM38A TNNC1 TPPP TRMT2A TSC22D1 UBAP2 UBE3B UBLCP1 WRN XPR1 XRCC1 ZFP41 ZNF143 ZNF697

Column: GBB-23-e12879-s001.xlsx-mouse_thal-human_gene_y
Genes (282): ACAD10 ACTR1A ADCY3 AGO2 AHSA1 AIMP1 AK1 ALDH1L1 ALPL AP2A2 APEH APLP1 ARFGAP2 ARHGAP33 ARL6IP6 ARNT2 ARPP21 ASB10 ASB8 ATP6V0E2 AVPI1 BAP1 BCL11A BMPER C11orf68 CAMTA1 CAND1 CANX CARD10 CBFA2T2 CBX4 CC2D1A CC2D1B CDC25B CDK6 CEMIP2 CFTR CHID1 CHRD CIB2 CINP CRELD1 CRY1 CRY2 CTBP2 CTF1 CUX2 DALRD3 DAXX DCHS1 DEK DENND4B DHCR24 DIABLO DIPK1A DIPK1B DLX1 DLX5 DMAC2 DMWD DNAJB12 DNAJB5 DNAJC14 DPCD DPY19L1 DSP EBAG9 EED EHMT2 EIF3M EN2 ENG EPHA4 ERGIC1 ERP29 EXOSC1 EXOSC10 FAM110B FAM89B FBRS FBXL20 FBXO3 FBXW7 FKBP15 FLVCR2 FXYD1 GALNT13 GAMT GDPD5 GIGYF2 GNB5 GNPNAT1 GORASP1 GOT1 GPR153 GPR27 GPSM3 GRAMD1A GRIK5 GRSF1 GSX1 GYS1 HAPLN1 HAT1 HDAC3 HDGFL3 HDLBP HIRIP3 HMGB2 HNF1B HNRNPA2B1 HNRNPD HOMER2 HOXA2 HRH3 HSPA8 HSPA9 IDH1 IGF2BP2 IGFBP4 IK IMMT INVS IPO13 JAG2 JPH1 KANK2 KCMF1 KCNB1 KCNJ4 KHDRBS1 KIAA0753 KIF1B KLHDC3 KLK4 KPNA1 LIF LRP12 LRRC24 LRRC4 LRRC8A LYRM1 M6PR MAN1C1 MAP4 MAP4K3 MAPRE2 MAPRE3 METRN METTL25B MFAP3L MIX23 MLEC MRPL14 MYO5B MYOD1 NACC2 NCAPH2 NDFIP1 NDRG2 NGRN NIPSNAP2 NKX2-2 NOL9 NR2F6 NR3C2 NTF3 NTPCR NTSR1 NUDCD2 NUDT16L1 ONECUT1 ORAI3 ORC4 ORMDL2 PAPOLG PAQR7 PARP6 PCDH20 PCNX3 PCSK2 PEDS1 PENK PFKM PHF10 PLEKHH1 PLK5 PLOD1 PMPCA PODXL2 PPP1R14A PRICKLE2 PRKACA PRR12 PRR3 PSAT1 PSMD14 PTPN14 RAB11FIP1 RAB15 RABEP2 RALA RALGDS RAMP1 RARB RASL10A RASSF7 REL RFK RHBDL3 RND2 RNF112 RNF31 RPL3 RTKN S1PR5 SDC2 SDC3 SDHAF2 SEC24B SH3BP1 SH3BP5 SH3GL3 SH3GLB2 SHC3 SKIC2 SLC13A3 SLC13A5 SLC1A4 SLC1A6 SLC25A19 SLC4A7 SLC6A11 SLC75A1 SMARCA4 SMARCD2 SMARCD3 SMG7 SMIM13 SMIM7 SNRPD3 SORBS3 SPHKAP SRSF3 SRSF9 SSB SSX2IP ST6GALNAC5 STRN4 STX1B SUSD2 SYNGR2 TAFA5 TBCCD1 TBX1 TCEA2 TCF25 TDP2 TENT4A TGFB1 TIMM9 TLK1 TMCC2 TMCC3 TMEM151B TMEM184B TMEM38A TNNC1 TPPP TRMT11 TRMT2A TSC22D1 UBAP2 UBE3B UBL7 UBLCP1 WRN XPR1 XRCC1 ZFP41 ZNF143 ZNF697

Column: GBB-23-e12879-s004.xlsx-cc_human_pairs-human_genename_x
Genes (169): AAMDC ANKRD63 AP4E1 AP5S1 APBB1 ART1 ART5 ASTL ATRN BLOC1S6 C15orf62 CCDC32 CCDC83 CCDC89 CDAN1 CDS2 CHAC1 CHCHD5 CHP1 CHRDL2 CHRNA10 CIAO1 CKAP2L CLNS1A COA4 DCHS1 DDIAS DISP2 DLL4 DNAAF9 DNAJB13 DNHD1 DTWD1 DUOX1 DUT EBF4 EID1 EIF2AK4 EMSY EXD1 FAHD2A FOLH1 FOLR2 FRMD5 FSIP1 GALK2 GANC GATM GDPD4 GFRA4 GOLM2 HDC HPX HYPK IDH3B IL1A ITPA ITPKA ITPRIPL1 JAG1 KCNIP3 KCTD14 KCTD21 KLHL35 LAMP5 LCMT2 LIPT2 LRRC32 LRRC57 LRRN4 MALL MAP1A MAP6 MAPDA MAVS MCM8 MERTK MFAP1 MRPL48 MYO7A NEU3 NOX4 NUP98 NUSAP1 OR13G1 OR14C36 OR2AT4 OR51A7 OR51E2 OR51F1 OR51G1 OR51Q1 OR51S1 OR51T1 OR51V1 OR52E2 OR52E4 OR52E6 OR52E8 OR52H1 OR52J3 OR52L1 OR52N2 OR52R1 OR6F1 P2RY2 PAK1 PCED1A PCNA PDIA3 PGM2L1 PICALM PLA2G4D PLA2G4F PLCB4 PLEKHB1 PPME1 PROKR2 PROM2 PRSS23 PTPRA RAB30 RAB6A RASGRP1 RNF121 RNF169 RNF24 RRM1 SECISBP2L SERINC4 SHLD1 SLC20A1 SLC27A2 SLCO2B1 SLX4IP SMOX SPG11 SPPL2A SQOR STARD10 STARD7 STK35 STRC TAF10 TGM6 THRSP TMEM135 TMEM239 TMX4 TPP1 TRIM3 TRIM34 TRIM6-TRIM34 TRMT6 TSKU TTBK2 TUBGCP4 UBOX5 UBQLN3 UBR1 UCP3 USP35 USP50 UVRAG VPS16 VPS39 XRRA1 ZNF2 ZSCAN29

Column: GBB-23-e12879-s004.xlsx-cc_human_pairs-human_genename_y
Genes (181): AAMDC AFG2B AP5S1 APBB1 ART1 ART5 ASTL ATRN BLOC1S6 BMF BMP2 BUB1B C15orf62 CAPN3 CCDC32 CCDC89 CDC25B CDS2 CHAC1 CHCHD5 CHP1 CHRDL2 CHRNA10 CIAO1 CKAP2L CNGA4 COA4 DCHS1 DDIAS DISP2 DLL4 DNAAF9 DNAJB13 DNHD1 DTWD1 DUOX1 DUOX2 DUT EBF4 EID1 EIF2AK4 EIF3J ELL3 EMSY EXD1 FAHD2A FCHSD2 FOLH1 FOLR2 FRMD5 GAB2 GALK2 GANC GATM GDPD4 GFRA4 HDC HPX HYPK IDH3B IL1A ITPA ITPKA ITPRIPL1 JAG1 KCNIP3 KCTD14 KCTD21 KLHL35 KNL1 KNSTRN LAMP5 LCMT2 LIPT2 LRRC32 LRRC57 LRRN4 LZTS3 MALL MAP1A MAP6 MAPDA MAVS MCM8 MFAP1 MRPL48 MYO7A NOX4 NUP98 NUSAP1 OR13G1 OR14C36 OR2AT4 OR51A7 OR51E2 OR51F1 OR51G1 OR51Q1 OR51S1 OR51T1 OR51V1 OR52A5 OR52E2 OR52E4 OR52E6 OR52E8 OR52H1 OR52L1 OR52N2 OR52R1 OR6F1 P2RY2 PAK1 PCED1A PCNA PDIA3 PGM2L1 PICALM PLA2G4D PLCB4 PLEKHB1 PPME1 PROKR2 PROM2 PRSS23 PTPRA RAB30 RAB6A RAD51 RNF121 RNF169 RNF24 RRM1 SECISBP2L SERINC4 SHF SHLD1 SLC20A1 SLC23A2 SLC27A2 SLC28A2 SLC30A4 SLC4A11 SLCO2B1 SMOX SNAP23 SNRPB SPG11 SPPL2A SQOR STARD10 STARD7 STK35 STRC TAF10 TGM3 TGM5 TGM6 THRSP TMEM135 TMX4 TP53BP1 TRIM3 TRIM34 TRIM5 TRIM6-TRIM34 TRMT6 TTBK2 TUBGCP4 UBOX5 UBQLN3 UBR1 UCP3 USP35 USP50 UVRAG VPS16 XRRA1 ZFYVE19 ZNF2 ZSCAN29

Column: GBB-23-e12879-s004.xlsx-cc_human_pairs-chr_two; GBB-23-e12879-s004.xlsx-thal_human_pairs-chr_two
Genes (115): AFG2B ANKRD63 AP4E1 AP5S1 ASTL ATRN BLOC1S6 BMF BMP2 BUB1B C15orf62 CAPN3 CCDC32 CDAN1 CDC25B CDS2 CHAC1 CHCHD5 CHP1 CIAO1 CKAP2L DISP2 DLL4 DNAAF9 DTWD1 DUOX1 DUOX2 DUT EBF4 EID1 EIF2AK4 EIF3J ELL3 EXD1 FAHD2A FRMD5 FSIP1 GALK2 GANC GATM GFRA4 GOLM2 HDC HYPK IDH3B IL1A ITPA ITPKA ITPRIPL1 JAG1 KCNIP3 KNL1 KNSTRN LAMP5 LCMT2 LRRC57 LRRN4 LZTS3 MALL MAP1A MAPDA MAVS MCM8 MERTK MFAP1 NUSAP1 PCED1A PCNA PDIA3 PLA2G4D PLA2G4F PLCB4 PROKR2 PROM2 PTPRA RAD51 RASGRP1 RNF24 SECISBP2L SERINC4 SHF SHLD1 SLC20A1 SLC23A2 SLC27A2 SLC28A2 SLC30A4 SLC4A11 SLX4IP SMOX SNAP23 SNRPB SPG11 SPPL2A SQOR STARD7 STK35 STRC TGM3 TGM5 TGM6 TMEM239 TMX4 TP53BP1 TRMT6 TTBK2 TUBGCP4 UBOX5 UBR1 USP50 VPS16 VPS39 ZFYVE19 ZNF2 ZSCAN29

Column: GBB-23-e12879-s004.xlsx-cc_human_pairs-chr_seven; GBB-23-e12879-s004.xlsx-thal_human_pairs-chr_seven
Genes (83): AAMDC APBB1 ART1 ART5 CCDC83 CCDC89 CHRDL2 CHRNA10 CLNS1A CNGA4 COA4 DCHS1 DDIAS DNAJB13 DNHD1 EMSY FCHSD2 FOLH1 FOLR2 GAB2 GDPD4 HPX KCTD14 KCTD21 KLHL35 LIPT2 LRRC32 MAP6 MRPL48 MYO7A NEU3 NOX4 NUP98 OR13G1 OR14C36 OR2AT4 OR51A7 OR51E2 OR51F1 OR51G1 OR51Q1 OR51S1 OR51T1 OR51V1 OR52A5 OR52E2 OR52E4 OR52E6 OR52E8 OR52H1 OR52J3 OR52L1 OR52N2 OR52R1 OR6F1 P2RY2 PAK1 PGM2L1 PICALM PLEKHB1 PPME1 PRSS23 RAB30 RAB6A RNF121 RNF169 RRM1 SLCO2B1 STARD10 TAF10 THRSP TMEM135 TPP1 TRIM3 TRIM34 TRIM5 TRIM6-TRIM34 TSKU UBQLN3 UCP3 USP35 UVRAG XRRA1

Column: GBB-23-e12879-s004.xlsx-cc_mouse_pairs-human_gene_x
Genes (117): AAMDC ANAPC15 ANKRD63 AP4E1 AP5S1 ART1 ART5 ATRN BLOC1S6 BMF BUB1B CAPN3 CDC25B CDS2 CHAC1 CHP1 CHRNA10 CIAO1 CKAP2L CLNS1A COA4 DDIAS DLL4 DNAAF9 DTWD1 DUOX2 DUT EBF4 EID1 EIF2AK4 ELL3 FAHD2A FAM181B FCHSD2 FRMD5 GAB2 GALK2 GDPD4 GFRA4 HYPK IDH3B INAFM2 ITPA ITPRIPL1 KCNIP3 KCTD21 KNSTRN LAMP5 LRRC32 LRRN4 LZTS3 MAPDA MAVS MCM8 MERTK MFAP1 MRPL48 MYO7A NUP98 NUSAP1 OR13G1 OR14C36 OR2AT4 OR51A7 OR51E2 OR51F1 OR51G1 OR51S1 OR52E4 OR52E6 OR52H1 OR52J3 OR52L1 OR52N2 OR6F1 PAK1 PCNA PGM2L1 PICALM PLCB4 PLEKHB1 PPME1 PRSS23 PTPRA RAB6A RAD51 RNF121 RNF169 RNF24 RPS3 RRM1 SECISBP2L SERF2 SERINC4 SHF SLC20A1 SLC23A2 SLC28A2 SLC4A11 SLCO2B1 SMOX SNAP23 SQOR STARD10 TMEM135 TMEM239 TMX4 TP53BP1 TRIM5 TRMT6 TTBK2 USP35 UVRAG VPS39 XRRA1 ZNF2 ZSCAN29

Column: GBB-23-e12879-s004.xlsx-cc_mouse_pairs-human_gene_y
Genes (142): AAMDC ANAPC15 ANKRD63 AP4E1 AP5S1 ART5 ASTL ATRN BLOC1S6 BMF BMP2 CAPN3 CCDC32 CCDC83 CCDC89 CDAN1 CDC25B CDS2 CHP1 CHRDL2 CHRNA10 CIAO1 CKAP2L CLNS1A DDIAS DISP2 DNAAF9 DNAJB13 DTWD1 DUOX1 DUOX2 DUT EBF4 EID1 EIF2AK4 EIF3J EMSY EXD1 FAHD2A FAM181B FCHSD2 FRMD5 FSIP1 GALK2 GANC GATM GDPD4 GFRA4 GOLM2 HDC HYPK IDH3B IL1A INAFM2 ITPA KCNIP3 KCTD14 KCTD21 KLHL35 KNL1 KNSTRN LIPT2 LRRC32 LZTS3 MALL MAP1A MAP6 MAPDA MAVS MCM8 MERTK MFAP1 MRPL48 MYO7A NEU3 NUP98 NUSAP1 OR2AT4 OR51A7 OR51E2 OR51F1 OR51G1 OR51S1 OR52E2 OR52E4 OR52E6 OR52H1 OR52J3 OR52L1 OR52N2 OR6F1 PAK1 PCED1A PCNA PDIA3 PGM2L1 PICALM PLA2G4D PLCB4 PPME1 PROKR2 PRSS23 RAB30 RAD51 RASGRP1 RNF121 RNF169 RPS3 RRM1 SECISBP2L SERF2 SERINC4 SHF SHLD1 SLC20A1 SLC23A2 SLC27A2 SLC28A2 SPG11 SPPL2A SQOR STARD7 STK35 TGM3 TGM5 THRSP TMEM135 TMX4 TP53BP1 TRMT6 TTBK2 TUBGCP4 UBOX5 UBR1 UCP3 USP35 USP50 UVRAG VPS16 VPS39 ZNF2 ZSCAN29

Column: GBB-23-e12879-s004.xlsx-thal_human_pairs-human_genename_x
Genes (177): AAMDC ANKRD63 AP4E1 AP5S1 APBB1 ART1 ART5 ASTL ATRN BLOC1S6 BMP2 C15orf62 CAPN3 CCDC32 CCDC83 CCDC89 CDAN1 CDS2 CHAC1 CHP1 CHRDL2 CHRNA10 CIAO1 CKAP2L CLNS1A CNGA4 COA4 DCHS1 DDIAS DISP2 DLL4 DNAAF9 DNAJB13 DNHD1 DTWD1 DUOX1 DUOX2 DUT EBF4 EID1 EIF2AK4 ELL3 EMSY EXD1 FAHD2A FOLH1 FOLR2 FSIP1 GALK2 GANC GATM GDPD4 GFRA4 GOLM2 HDC HPX HYPK IDH3B IL1A ITPA ITPKA ITPRIPL1 JAG1 KCNIP3 KCTD14 KCTD21 KLHL35 KNL1 LAMP5 LCMT2 LIPT2 LRRC32 LRRC57 LRRN4 LZTS3 MALL MAP1A MAP6 MAPDA MAVS MERTK MFAP1 MRPL48 MYO7A NEU3 NOX4 NUP98 NUSAP1 OR13G1 OR14C36 OR2AT4 OR51A7 OR51E2 OR51F1 OR51G1 OR51Q1 OR51S1 OR51T1 OR51V1 OR52A5 OR52E2 OR52E4 OR52E6 OR52E8 OR52H1 OR52J3 OR52L1 OR52N2 OR52R1 OR6F1 P2RY2 PAK1 PCED1A PCNA PDIA3 PGM2L1 PICALM PLA2G4D PLA2G4F PLCB4 PLEKHB1 PPME1 PROKR2 PROM2 PRSS23 PTPRA RAB30 RAB6A RASGRP1 RNF121 RNF169 RNF24 RRM1 SECISBP2L SERINC4 SHLD1 SLC20A1 SLC27A2 SLC28A2 SLC30A4 SLCO2B1 SLX4IP SMOX SPG11 SQOR STARD10 STARD7 STK35 STRC TAF10 TGM6 THRSP TMEM135 TMEM239 TMX4 TP53BP1 TPP1 TRIM3 TRIM34 TRIM5 TRIM6-TRIM34 TRMT6 TSKU TTBK2 TUBGCP4 UBOX5 UBQLN3 UBR1 UCP3 USP35 USP50 UVRAG VPS16 VPS39 XRRA1 ZNF2 ZSCAN29

Column: GBB-23-e12879-s004.xlsx-thal_human_pairs-human_genename_y
Genes (188): AAMDC AFG2B AP4E1 AP5S1 APBB1 ART1 ART5 ASTL ATRN BLOC1S6 BMF BMP2 BUB1B C15orf62 CAPN3 CCDC32 CCDC83 CCDC89 CDAN1 CDC25B CDS2 CHAC1 CHCHD5 CHP1 CHRDL2 CHRNA10 CIAO1 CKAP2L CNGA4 COA4 DCHS1 DDIAS DISP2 DLL4 DNAAF9 DNAJB13 DNHD1 DTWD1 DUOX1 DUOX2 DUT EBF4 EID1 EIF2AK4 EIF3J ELL3 EMSY EXD1 FAHD2A FCHSD2 FOLH1 FRMD5 FSIP1 GAB2 GALK2 GANC GATM GDPD4 GFRA4 HDC HPX HYPK IDH3B IL1A ITPA ITPKA ITPRIPL1 JAG1 KCNIP3 KCTD14 KCTD21 KLHL35 KNL1 KNSTRN LAMP5 LCMT2 LIPT2 LRRC32 LRRC57 LRRN4 LZTS3 MALL MAP1A MAP6 MAPDA MAVS MCM8 MFAP1 MRPL48 MYO7A NOX4 NUP98 NUSAP1 OR13G1 OR14C36 OR2AT4 OR51A7 OR51E2 OR51F1 OR51G1 OR51Q1 OR51S1 OR51T1 OR51V1 OR52A5 OR52E2 OR52E4 OR52E6 OR52E8 OR52H1 OR52L1 OR52N2 OR52R1 OR6F1 P2RY2 PAK1 PCED1A PCNA PDIA3 PGM2L1 PICALM PLA2G4D PLA2G4F PLCB4 PLEKHB1 PPME1 PROKR2 PROM2 PRSS23 PTPRA RAB30 RAB6A RAD51 RNF121 RNF169 RNF24 RRM1 SECISBP2L SERINC4 SHF SHLD1 SLC20A1 SLC23A2 SLC27A2 SLC28A2 SLC30A4 SLC4A11 SLCO2B1 SMOX SNAP23 SNRPB SPG11 SPPL2A SQOR STARD10 STARD7 STK35 STRC TAF10 TGM3 TGM5 TGM6 THRSP TMEM135 TMX4 TP53BP1 TPP1 TRIM3 TRIM34 TRIM5 TRIM6-TRIM34 TRMT6 TSKU TTBK2 TUBGCP4 UBOX5 UBQLN3 UBR1 UCP3 USP35 USP50 UVRAG VPS16 VPS39 XRRA1 ZFYVE19 ZNF2 ZSCAN29

Column: GBB-23-e12879-s004.xlsx-thal_mouse_pairs-human_gene_x
Genes (129): AAMDC ANKRD63 AP4E1 AP5S1 ART1 ART5 ATRN BLOC1S6 BMF BMP2 BUB1B CAPN3 CDC25B CDS2 CHAC1 CHCHD5 CHP1 CHRNA10 CIAO1 CKAP2L CLNS1A COA4 DDIAS DLL4 DNAAF9 DTWD1 DUOX2 DUT EBF4 EID1 EIF2AK4 EIF3J ELL3 EMSY FAHD2A FAM181B FCHSD2 FOLH1 FRMD5 FSIP1 GAB2 GALK2 GANC GDPD4 GFRA4 HYPK IDH3B INAFM2 ITPRIPL1 KCNIP3 KCTD21 KNSTRN LAMP5 LRRC32 LRRN4 LZTS3 MAPDA MAVS MCM8 MERTK MFAP1 MRPL48 MYO7A NUP98 NUSAP1 OR13G1 OR14C36 OR2AT4 OR51A7 OR51E2 OR51F1 OR51G1 OR51S1 OR52E4 OR52E6 OR52H1 OR52J3 OR52L1 OR52N2 OR6F1 PAK1 PCNA PGM2L1 PICALM PLCB4 PLEKHB1 PPME1 PROKR2 PRSS23 PTPRA RAB30 RAB6A RAD51 RNF121 RNF169 RNF24 RPS3 RRM1 SECISBP2L SERF2 SERINC4 SHF SLC20A1 SLC23A2 SLC28A2 SLC30A4 SLC4A11 SLCO2B1 SMOX SNAP23 SQOR STARD10 STARD7 TGM3 TMEM135 TMEM239 TMX4 TP53BP1 TRIM5 TRMT6 TTBK2 UBOX5 UCP3 USP35 USP50 UVRAG VPS39 ZNF2 ZSCAN29

Column: GBB-23-e12879-s004.xlsx-thal_mouse_pairs-human_gene_y
Genes (152): AAMDC ANAPC15 ANKRD63 AP4E1 AP5S1 ART5 ASTL ATRN BLOC1S6 BMF BMP2 CAPN3 CCDC32 CCDC83 CCDC89 CDAN1 CDC25B CDS2 CHCHD5 CHP1 CHRDL2 CHRNA10 CIAO1 CKAP2L CLNS1A DDIAS DISP2 DLL4 DNAAF9 DNAJB13 DTWD1 DUOX1 DUOX2 DUT EBF4 EID1 EIF2AK4 EIF3J EMSY EXD1 FAHD2A FAM181B FCHSD2 FRMD5 FSIP1 GALK2 GATM GDPD4 GFRA4 GOLM2 HDC HYPK IDH3B IL1A INAFM2 ITPA ITPKA KCNIP3 KCTD14 KCTD21 KLHL35 KNL1 KNSTRN LCMT2 LIPT2 LRRC32 LZTS3 MALL MAP1A MAP6 MAPDA MAVS MCM8 MERTK MFAP1 MRPL48 MYO7A NEU3 NOX4 NUP98 NUSAP1 OR2AT4 OR51A7 OR51E2 OR51F1 OR51G1 OR51S1 OR51T1 OR52E2 OR52E4 OR52E6 OR52H1 OR52J3 OR52L1 OR52N2 OR6F1 PAK1 PCED1A PCNA PDIA3 PGM2L1 PICALM PLA2G4D PLCB4 PPME1 PROKR2 PROM2 PRSS23 RAB30 RAD51 RASGRP1 RNF121 RNF169 RPS3 RRM1 SERF2 SERINC4 SHF SHLD1 SLC20A1 SLC23A2 SLC27A2 SLC28A2 SLC30A4 SNAP23 SPG11 SPPL2A SQOR STARD7 STK35 TGM3 TGM5 THRSP TMEM135 TMX4 TP53BP1 TRMT6 TTBK2 TUBGCP4 UBOX5 UBQLN3 UBR1 UCP3 USP35 USP50 UVRAG VPS16 VPS39 XRRA1 ZFYVE19 ZNF2 ZSCAN29
